Paper: PMC4577130
Gene lists read by software from the paper's tables and supplementary files (Rummagene). Names were converted to human gene symbols, whatever the organism studied; row order is not kept.

Column: pone.0137764.s002.docx-0-
Caption: was only 12.8% of the measured value (575.45) of attack latency in this strain (**S1 Table**)  The predictors and residuals estimated using all subsets for each strain.(DOCX)  Click here for additional data file
Genes (8): C12orf57, C2, C3, C7, C9, C4A, C6, C5
